Paper: PMC5876924
Gene lists read by software from the paper's tables and supplementary files (Rummagene). Names were converted to human gene symbols, whatever the organism studied; row order is not kept.

Column: TORJ-12-30.nxml--Unnamed_0
Genes (5): IL6 RPLP0 BCL10 GAPDH CLEC4E
